Source: Rummagene, which extracts columns of genes from supplementary tables. Genes are given as human symbols even where the study used another organism, and not in the table's order.

Genes (6): CENPW, COL11A1, GPC6, SH3GL3, SRGAP1, STK3
Column: main.nxml-Table_1-Gene_s; mmc1.xlsx-Table_1-Gene_s

Genes (16): ADAMTS2, C1orf52, CACNA2D4, CEP250, ERGIC3, GDF5, KCNK10, LSS, MMP24, PPARG, PROCR, RAB11B, UQCC1, USP37, UTRN, WWOX
Column: mmc1.xlsx-Supplementary_table_2-Gene

Genes (12): ASTN2, COL11A1, FILIP1, HDAC9, IL11, ITIH1, LMX1B, LTBP3, RFLNA, RUNX2, SMAD3, TNC
Column: mmc1.xlsx-Supplementary_table_3-Gene

Paper: PMC10820335
